Paper: PMC6010729
Gene lists read by software from the paper's tables and supplementary files (Rummagene). Names were converted to human gene symbols, whatever the organism studied; row order is not kept.

Column: JCMM-22-3388-s002.docx-0-Gene
Caption: Ex Taq (TaKaRa). Gene expression primers used for the assays are indicated in Table **S1**  Click here for additional data file
Genes (8): GAPDH, MT-CO1, MT-CO2, PLA2G2A, PLA2G4A, PLA2G4B, PLA2G4C, PLA2G5
